Gene lists read by software from the paper's tables and supplementary files (Rummagene). Names were converted to human gene symbols, whatever the organism studied; row order is not kept.

Genes (6): CXCL10 IL6 NOD2 RIGI TLR3 TLR7
Column: 12931_2017_Article_649.nxml--Gene
Caption: quantitated. The integrity of RNA was verified by formaldehyde agarose gel electrophoresis. Equal amounts (**1**)  List of primers used in RT-PCRRIG-IIFN-ββ-actinTLR3IL-6IFN-λ 2/3TLR7NOD2TNFαIP-10

Paper: PMC5581920
